Paper: PMC11089225
Source: Rummagene, which extracts columns of genes from supplementary tables. Genes are given as human symbols even where the study used another organism, and not in the table's order.

Column: fimmu-15-1370276.nxml-Table_1-Exposure
Genes (7): CD244 CD5 FLT3LG IL2 IL7 SULT1A1 TNFSF10
